Paper: PMC4430485
Source: Rummagene, which extracts columns of genes from supplementary tables. Genes are given as human symbols even where the study used another organism, and not in the table's order.

Column: pone.0124612.s008.docx-0-GenSymbol
Caption: EMT transcription factor SNAI2 and the estrogen receptor a gene (ESR1). For sequences see **S2 Table**  Primer and probe sequences used for quantitative reverse transcription-polymerase chain reaction (qRT-PCR) assessment.(DOCX)  Click here for additional data file
Genes (7): CD4, CD8A, CXCL13, CXCL9, ESR1, FOXP3, SNAI2

Column: pone.0124612.s006.doc-0-Table_1_Imputed_data_differences_in_mean_from_the_initial_dataset
Caption: complex partitioning parameter Stage_Site_tumour mIS repeated the findings of DFS, OS (results shown in **S1 Statistical Analyses**)  A, Multiple Imputation Report. B, Comparison of observed survival to predicted survival by quantiles of the predicted risk. C, Multivariate models without the complex Partitioning parameter.(DOC)  Click here for additional data file
Genes (7): CD247, CD4, CD8A, CXCL13, CXCL9, ESR1, FOXP3
